Paper: PMC11228400
Source: Rummagene, which extracts columns of genes from supplementary tables. Genes are given as human symbols even where the study used another organism, and not in the table's order.

Column: mmc1.pdf-0-Target; mmc3.pdf-39-Target
Genes (6): TFAP2A, BSG, ROCK1, S100A8, RHOA, MRTFA
